Paper: PMC9978817
Source: Rummagene, which extracts columns of genes from supplementary tables. Genes are given as human symbols even where the study used another organism, and not in the table's order.

Column: Table_2.xlsx-MASCOT_Protein_list_each_sample-Unnamed_2
Caption: identified by MASCOT and 580 proteins by MaxQuant (corresponding to 474 protein groups) ( **Supplementary Table 2**)  Click here for additional data file
Genes (573): METRN CUTA ATP6AP1 EFEMP1 MFAP4 SCG3 IGFBP2 C3 PCSK2 FSTL4 KRT25 CD14 ERAP1 GPNMB CHGB DBH KRT14 HGFAC NUCB1 CDHR1 GM2A HSPA5 ALDOC CRYGS MINPP1 SUN3 SAG SHBG CA10 HAPLN1 APOB KRT13 CA1 YWHAE NEU1 ACTA2 QSOX1 COMP CLUL1 XYLT1 KRT10 PPT2 GOLIM4 CADM1 GPC1 SOD3 HBA1 PZP CDH5 DKK3 KRT12 ABI3BP TNS4 PRDX1 MDH1 COL6A1 FETUB KRT16 SEZ6L2 HEXA SERPINA5 C2 RBP3 NTM SERPINF2 CST3 SERPINC1 CFHR5 ATAD3B CMYA5 EPDR1 HP FGFR1 CDH2 OLFM1 L1CAM HRG CTSD PTPRD C1QTNF3 KRT19 ZRANB3 STC2 CTSH C1QTNF5 EFEMP2 FSTL1 SDF4 NRXN2 MASP2 FAH CHGA KRT78 TTR GAPDH F11 PRSS35 KRT80 KLKB1 SERPINI1 APOA4 SPP1 CPN2 COL18A1 APOA2 COL3A1 TNXB ACAN TIMP2 METTL18 CCDC40 B4GALT1 EGFLAM ATP6AP2 AGRN CP TGFBI SPON1 GALNT10 FGA CSF1R MANBA SELL ITIH4 LAMP1 C8A BGN C1S PDIA3 AGT CNTN1 SLIT1 CLSTN3 FBXO4 SEMA6A KLK11 CDON TPI1 C6 NBL1 FRZB CADM4 B3GNT2 SMPDL3A PRDX2 CNTN4 PRNP NRXN3 NELL2 B3GALNT1 GC ENO2 PGAM1 NRP1 PTPRG FTH1 ADAM22 LUM CA14 ORM1 ITIH3 CACHD1 HPR FBLN2 GOT1 CHIT1 GFAP SERPINA4 PTPRF LRG1 NEO1 GSTP1 ACHE CPB2 F13A1 IDS BTD CHI3L1 PPIB SMPD1 ENO1 C4BPA KRT36 CLSTN2 GSN ANGPTL7 AFM PRCP DIPK1C CREG1 CTSL PPT1 HYOU1 GGH C5 COL9A1 KRT38 VTN PROCR OPCML AMBP SEMA3A IGFBP7 GRIA4 NAGA CLU PON1 GAS6 SEMA4B ARSA LDHB MAN1C1 SERPING1 COLEC12 ALB TK2 SERPINA6 A2M HABP2 ACP2 LMAN2 PRELP FGG FASTKD3 PVR APOH NEGR1 PLGLB1 OLFM2 BCHE KRT75 GPX3 ITIH5 SERPINE3 SIRPB1 KRT76 MMP2 KIAA1958 PLXNB2 KRT4 SERPIND1 GNS ACTB APOM RELN KRT18 KRT24 COL9A2 AZGP1 SOD1 PTPRZ1 POTEF AHSG CBLN2 ATRN CNTN2 C8B SAA4 SORCS1 SELENBP1 ISLR CDK13 CLEC3B TWSG1 NPTX2 MCAM ITPR1 QPCT ARSB TTC3 CTSB F10 CD59 KRT5 SERPINA7 C1QB ADIPOQ CRP IGFBP5 A1BG HPX KRT27 TNR MSTN APOL1 MSN MYO3A CHL1 TNC CDK9 PLOD1 KRT33B C8G CTSZ C1QA CLN5 KRT35 DPP7 TF IGFALS KRT17 DSG2 SLC3A2 CRYGC NRCAM ARMC2 FUCA2 MAN2A2 LPA DAG1 LCN2 POTEE WFIKKN2 KRT79 DOCK10 PLXDC2 SEZ6L HLA-A SPARCL1 PGK1 ENPP2 CFHR1 CALR NECTIN1 GPI CRYGD SERPINA3 AXL RARRES1 PEBP4 TALDO1 C7 LINGO3 IGFBP6 COL2A1 DES AMER2 LCN1 TATDN1 CFH LGMN RNASE1 FGB FTL CPAMD8 CEP192 LAMB2 ARFIP1 CDK12 HTRA1 NPC2 SEMA3F CD163 KNG1 LRRC4B SERPINA1 NRXN1 TPP1 SPARC MAN1A1 RNF123 KRT6A PGK2 MST1 GALNS CNDP1 BEGAIN NAGLU HSPA2 MAN2B2 LBP RNASET2 C1R LRTM1 PEPD PAPPA2 CPN1 POSTN HSP90B1 NCAN HSPA13 CTBS GAA ASAH1 F9 B4GALT5 RBP4 FN1 PLTP KRT2 LFNG VGF CAT CDH6 PRPH ACTBL2 LRP2 F2 SPOCK1 OGN KRT1 CNTFR CRTAC1 ICAM1 PAM ECM1 C1RL CD44 HEXB PGLYRP2 FLT1 ICOSLG KRT15 C1QC ALDOB LGALS3BP CNTNAP4 BCAN PCOLCE PGAM4 LEFTY2 IL6ST F5 LTBP2 SIAE PIK3IP1 GBA1 IL1RAP C4A HAPLN3 APOD DNASE2 COL5A1 NCAM1 SEMA7A PKM KRT7 WIF1 CA2 NFASC ALDOA PLD3 PTPRS FSTL5 MMP9 LRP1 PROS1 HBD VASN RS1 TFRC SERPINA10 OMD FCGBP FAP RARRES2 LRIT1 KRT73 F12 FCGR3A SEMA3B CBLN1 KRT8 NPTX1 KRT9 PLG KRT74 SLITRK2 KRT6B CLSTN1 PLBD2 CTSF KRT3 CFB ENO3 APP F13B HBB APLP2 PLOD3 SPOCK2 PSAP ITIH2 CADM2 LCP1 YWHAZ PLGLB2 CPE PTGDS OPTC CPVL FAN1 HSPG2 CFD VCAN PCF11 CEP290 MYOC KRT77 POTEI APLP1 IGLL5 CFI PLA2G15 GPLD1 C9 TIMP1 HAPLN4 MFGE8 FUCA1 CTSO CHRDL1 CRYBB2 FBLN1 MMRN2 PTX3 LDHA SPOCK3 COL1A2 SZT2 CNTNAP2 COL1A1 SELENOP AGA PAPLN GDF11 PLXDC1 RTBDN CFHR3 PARK7 PCSK1N APOC3 HRNR PON3 KRT84 CFHR2 COL6A3 NEFH SERPINF1 PEBP1 IMPG1 APOE B4GAT1 SEZ6 PROC OAF PI16 ORM2 LTF APCS VIM ITIH1 C4B LSAMP FAM3C NLGN3 CPQ TMEM132A VWF OR4A15 CTSA ART4 GALNT2 B2M ADAMTS1 APOA1 MEGF8 VNN1 LAMP2 PRKCSH OMG MGAT5 FRMPD1

Column: Table_2.xlsx-MaxQuant_Protein_groups-Unnamed_3
Caption: identified by MASCOT and 580 proteins by MaxQuant (corresponding to 474 protein groups) ( **Supplementary Table 2**)  Click here for additional data file
Genes (451): FSTL4 BTD CA2 FTL CTSZ C8A DNAH3 COL6A3 LCP1 KRT2 AGA APP DAG1 KRT10 CDH5 NUCB1 SERPINF1 PCSK2 FUCA2 AGRN APOB CD163 ZNF548 ITIH5 BGN DKK3 TGFBI MFGE8 CPN2 CTSO PTPRF DNAH11 GDF11 B2M SERPINA3 PLG C1QA FAM3C NEGR1 HRG ITIH2 FETUB PRELP GOLIM4 APLP1 C5 CDH2 NEU1 LUM CADM4 F10 RTN4R HYOU1 PKM VNN1 PTPRZ1 SIAE CADM1 ATP6AP2 ZFR SPON1 NFASC CDON AXL ADAMTS1 GSTP1 ICOSLG CFH RARRES2 TGFB2 QSOX1 PTGDS CRTAC1 RBP3 ENO2 PLA2G15 LDHA RBP4 SAG GAA SELENOP COL9A1 CLN5 PGLYRP2 PCSK1N CPB2 LGMN LPA MASP2 LTF COL2A1 FGA GNS PLXDC2 CBLN1 LMAN1 DNASE2 GALNT10 TWSG1 TIMP2 DPP7 VGF B4GAT1 ISLR CLSTN1 CHL1 FRZB CNDP1 FN1 NCAN PTPRD OPTC SERPING1 ALDOC SERPINA7 RS1 ALDOA RNASE1 PGK1 SEMA4B CLUL1 PROCR ADIPOQ CP FTH1 C1QTNF5 VCAN CA14 ENO1 APOH CTSB CADM2 CRYGC PLXNB2 CDHR1 MMP9 EFEMP1 LRRC4B WFIKKN2 MDH1 F12 F9 EGFLAM NTM TIMP1 A1BG CA1 KRT1 VTN CST3 TTR ERAP1 WFDC3 C1QB PEBP1 LINGO1 SERPINA4 NCAM1 ITIH4 COCH SEMA3F IGFBP5 ARSB PPIB FGB ORM2 C3 LGALS3BP GPC1 TPI1 PCOLCE CRYGS GOT2 KRT14 EPDR1 CHIT1 APOC3 COL18A1 GALNT2 LAMB2 C4B COL9A3 ITIH3 DSC2 C1RL CLSTN3 MMP2 CALR LAMP2 PON1 FBLN1 COL1A1 C6 ACP2 RELN DSP SERPINF2 CRP KLKB1 GAS6 HBA1 C4A AHSG NEO1 APOA2 GAPDH CTSL MEGF8 MINPP1 MAN1C1 SCG3 PIK3IP1 CLEC3B MFAP4 LRIT1 KRT9 SPOCK1 SERPINA10 HTRA1 LSAMP C1QC CHI3L1 KNG1 RYR1 MYOC MGAT5 CTSD PLXDC1 GGH ALDOB BCAR3 SPARC SHBG CFB RNASET2 HGFAC C7 NPTX2 CPQ HEXA COL6A1 ACAN DIPK1C IL1RAP BCAN CPE LBP SORCS1 AMBP C9 GPX3 CFHR1 XYLT1 SMPDL3A HABP2 QPCT LCN1 FSTL1 MSTN C8B MST1 SAA4 NPC2 NRXN3 F11 HSPA13 PRCP ENPP2 CTSA B4GALT1 IGFBP7 OMG VASN SERPINA1 HPX LRP2 IDS PTX3 PTPRG PSAP CTBS TPP1 COL1A2 SERPINI1 PI4KB C1S MAN2A1 PRDX2 SERPINA6 TF VANGL1 CPVL APOD COL9A2 IGFALS LDHB IMPG1 TGFBR3 SPTBN4 GBA1 CRYBB2 ATRN NELL2 AGT SERPINC1 TNR PLTP SERPINE2 CFHR2 GRIA4 CNTN1 NRP1 POSTN ABI3BP LRP1 KLK11 HSP90B1 COMP RTBDN LRG1 VWF ITM2B ASAH1 SEMA7A OAF CD14 CUTA CA10 C2 ECM1 SERPINE3 PAPPA2 CD44 PPT1 SERPINA5 MANBA FSTL5 FGFR1 THBS4 PTPRS A2M PLD3 ATP6AP1 OLFM2 C1R PROS1 CTSF HAPLN3 SOD3 GM2A POMGNT1 EFEMP2 SEMA3B APOA4 SEZ6 USP34 FUCA1 CNTN2 CHRDL1 HEXB AFM SLC3A2 CLU CFI PLOD1 C8G SDF4 CPN1 PHOX2B ARSA NRCAM SPARCL1 GC ITIH1 SELL NAGA APCS C1QTNF3 MAN2B2 CFD SEZ6L2 CPA6 RARRES1 ADAM22 F2 OLFM1 APOA1 NPTX1 LMAN2 MYZAP LTBP2 GSN PAPLN LFNG PI16 C4BPA IL6ST APOL1 SEMA3A CSPG5 SOD1 PLBD2 GPLD1 IGFBP6 PAM TNC CACHD1 KIAA1958 B3GALNT1 ALB GOT1 NRXN2 CLSTN2 LINGO3 MAN1A1 PLOD3 NAGLU APLP2 APOE WIF1 PEBP4 SPP1 PEPD CREG1 SPOCK2 F13B FGG ORM1 SMPD1 PZP COLEC12 AZGP1 CSF1R F5 CNTN4 SEZ6L LGALS3 CA11 SLITRK5 LCN2 NECTIN1 FCGBP HSPA5 KRT5 L1CAM CHGA PPT2 SERPIND1 CNTFR HSPG2 LYVE1

Column: Table_2.xlsx-Combined_MASCOT_MaxQuant-Unnamed_2
Caption: identified by MASCOT and 580 proteins by MaxQuant (corresponding to 474 protein groups) ( **Supplementary Table 2**)  Click here for additional data file
Genes (643): HSPA5 TMEM132A SELENBP1 CTSK EFEMP1 F13B ZNF548 SERPINF1 HBE1 LINGO3 OPCML SERPINA1 LSAMP ACTB CDK13 TPI1 AXL PLGLB1 PTX3 FGG ATP6AP1 MAN2B2 LAMP2 CLSTN2 PLOD3 MGAT5 MAN2A1 SERPIND1 C8G PPIB NPTX1 CDH2 RBP4 SPP1 ITIH3 CNTN4 AGRN GBA1 PLBD2 HRNR FUCA1 DOCK10 CFHR1 HBB APOE C1QTNF3 GC KRT33B ALB QSOX1 PI4KB ITIH5 MAN2A2 SOD3 SIRPB1 LGMN LDHAL6A SIAE COLEC12 B2M KRT78 ENO2 ASAH1 ACHE HBA1 ARFIP1 SAA4 RTBDN SERPINE3 C1QA PRCP KRT4 ITM2B GOLIM4 OPTC IGFBP6 NEGR1 DBH CNTFR SLIT1 COL9A1 ECM1 TTR GPNMB PSAP PAPPA2 PAM SPARCL1 MAN1C1 COL9A3 PEBP4 ACTA1 RARRES2 FCGR3B FTH1 PTPRF PZP NCAN LMAN1 FRMPD1 CA1 ITIH1 GNS YWHAQ ORM2 RNASE1 PCSK1N APCS PLXDC1 C8B SEMA3A NELL2 USP34 CREG1 HTRA1 FLT1 CHL1 CRTAC1 BEGAIN COL18A1 FSTL5 IMPG1 CTSF KRT19 NEFH VANGL1 ATRN EFEMP2 GM2A GAPDH SERPINA10 CDON SPON1 PRPH SFN COL3A1 CPN1 NFASC PRNP NAGLU HSPA13 MINPP1 PTPRG CNTN2 PARK7 PEBP1 PLTP WIF1 LTF F10 FBLN2 IGFBP2 C6 MST1 FCGBP LBP ACTBL2 GOT2 ALDOC CHRDL1 FGFR1 KRT37 RTN4R YWHAH L1CAM MSN LRRC4B C9 TNS4 FN1 RNF123 CUTA GFAP PROCR PLS3 CEP290 PCOLCE ARMC2 SERPINC1 SEMA7A ORM1 KRT8 KRT15 LFNG LGALS3BP A1BG MYOC HBG2 IGLL5 CTSL MYO3A APOH C1QC LDHB ICAM1 HEXA CPB2 GDF11 GRIA4 NPC2 PLOD1 ADIPOQ KRT9 APOC3 MCAM VWF KRT79 KRT76 CNTNAP2 AMER2 LGALS3 SMPDL3A C1RL SLC3A2 MMRN2 CBLN1 TK2 PKLR SZT2 C1S APOA2 WFDC3 METTL18 ADAMTS1 POMGNT1 KRT18 BCAN NLGN3 ITPR1 C3 CTBS IGFALS GPC1 CTSO B4GALT5 RS1 MEGF8 SCG3 OLFM2 DPP7 SERPINF2 VCAN LRG1 NUCB1 ATAD3B COCH SELENOP CPVL PON1 ALDOA MDH1 SLITRK2 SEZ6 PGK2 HEXB GAPDHS PRELP APOM DSC2 GPI HBD AMBP DNASE2 PTPRD HSPG2 TNXB CA14 MYZAP COMP CRYGS METRN FCGR3A LCN2 HAPLN4 WFIKKN2 SEMA6A KRT27 PGAM4 IDS FSTL4 PRSS35 KRT72 HRG C4BPA KRT31 C2 NPTX2 KRT6B VTN APOB PKM PROC APOD CHGB KRT73 CACHD1 IL6ST GAS6 GGH TNC CFI ACTC1 KRT28 PLG PGK1 ITIH2 F2 APOA4 CTSH FAP PGLYRP2 PLD3 C8A ARSB LRTM1 C1QB QPCT GALNS APLP2 B3GALNT1 CRYGD HAPLN3 KRT3 NRP1 POTEJ SAG TGFB2 ENPP2 TATDN1 SERPINI1 CDHR1 CHIT1 KLKB1 SUN3 ZFR MANBA PAPLN KLK11 ICOSLG CDK9 NCAM1 CNDP1 NRXN3 KRT5 MMP2 KRT84 LYVE1 TALDO1 KRT10 HP ISLR OMG KRT71 KRT17 BCHE LCP1 FAN1 ACTA2 CD44 CEP192 SPTBN4 FAH KRT20 PGAM1 KRT6C PTGDS XPNPEP1 LPA CLN5 LTBP2 COL1A1 VIM PRKCSH PON3 NRXN1 CADM2 ADAM22 HSP90B1 ANGPTL7 COL9A2 TF CDH5 SERPINA3 FETUB PLGLB2 CCDC40 KRT24 MASP2 COL6A3 OR4A15 VNN1 KRT12 GPX3 APLP1 ACP2 TGFBR3 DES OAF NRCAM CA11 ZRANB3 RARRES1 YWHAZ ART4 HABP2 MSTN MAN1A1 AZGP1 CRP KRT1 TWSG1 APOA1 TNR COL6A1 LAMP1 LRP1 BGN COL5A1 CTSZ PROS1 FASTKD3 NECTIN1 ABI3BP SDF4 POSTN FGA DKK3 ENO1 FUCA2 CTSD SERPING1 LCN1 PLXDC2 CPA6 SPARC LRIT1 TIMP1 NTM GZMH SERPINA6 PRDX2 FSTL1 SOD1 KRT77 TIMP2 CADM1 CPAMD8 IL1RAP DSG2 RELN PEPD CRYBB2 KRT26 CPE TFRC SORCS1 APOL1 KRT14 C4A B4GALT1 CALR DNAH11 PTPRS IGFBP7 PHOX2B YWHAE LMAN2 POTEF FTL SELL KRT2 CA2 F13A1 HPR SPOCK2 PLA2G15 GALNTL6 CRYGC IGFBP5 CMYA5 HAPLN1 PI16 MFGE8 KRT35 CHI3L1 CTSB EPDR1 CFHR5 SEMA3B KRT13 DNAH3 CD59 THBS4 SERPINA4 CSF1R HYOU1 CA10 PIK3IP1 ERAP1 NEO1 COL1A2 POTEE XYLT1 C4B SEMA3F SEMA4B TTC3 FGB HGFAC SMPD1 YWHAG PPT1 DSP CFHR2 RNASET2 ATP6AP2 PCSK2 C1R CFH LDHC OGN YWHAB ENO3 FBLN1 F5 PGAM2 AGA CFD GAA A2M C5 NEU1 SPOCK3 CD14 KRT75 C7 SEZ6L2 ACTG2 DAG1 GSN NRXN2 OMD RBP3 SERPINA7 B3GNT2 AHSG ITIH4 GPLD1 KRT36 COL2A1 CFHR3 OLFM1 CLSTN3 CDK12 EGFLAM HBG1 BCAR3 CPQ NAGA PDIA3 CTSA SIRPA APP CSPG5 KNG1 F9 C1QTNF5 AFM B4GAT1 MMP9 SERPINA5 SERPINE2 CDH6 KRT7 GOT1 PPT2 LDHA ARSA CNTN1 CNTNAP4 SPOCK1 KRT80 MFAP4 GSTP1 CLSTN1 NBL1 FRZB PLXNB2 CADM4 PVR POTEI IGL LUM CPN2 CNTN6 ACAN LRP2 KRT16 FAM3C PTPRZ1 FBXO4 AGT GALNT2 CP KRT38 BTD STC2 F12 VGF LINGO1 LEFTY2 CTSV VASN CFB RYR1 CD163 SHBG DIPK1C KRT74 CLU F11 KRT6A CAT CLUL1 PRDX1 PCF11 CHGA SLITRK5 KIAA1958 CBLN2 HPX GALNT10 SEZ6L HLA-A CLEC3B KRT32 TPP1 KRT25 LAMB2 HSPA2 TGFBI ALDOB CST3

Column: Table_3.xlsx-Post_hoc_tests-Unnamed_6
Caption: differed between PDR and ERM or between PDR and dry AMD groups, respectively ( **Supplementary Table 3**)  Click here for additional data file
Genes (234): LSAMP HABP2 SPON1 CHL1 F2 IL6ST SERPINA3 AFM PROS1 C9 ITIH5 CFHR2 OPTC CPE WFDC3 SERPINA10 CD44 FSTL4 GPX3 LGALS3BP QSOX1 CPVL FSTL5 C7 A1BG PON1 PTGDS C8G C1QA GC LTBP2 ZFR C1RL RARRES2 SELENOP AHSG KNG1 OAF CTBS CNTN1 RBP3 CTSZ NEU1 SERPINC1 C5 NEO1 APLP1 COL6A1 CTSD SERPING1 COL18A1 PEBP4 HRG GSN PLG SERPIND1 IGFBP6 CUTA RBP4 MINPP1 CHI3L1 NRCAM TNC LRG1 QPCT TPI1 SERPINA6 SPARCL1 AZGP1 PLD3 OLFM1 FRZB EFEMP1 TIMP2 CLSTN1 HTRA1 MYZAP HSPG2 PLXDC2 CLU CPN1 ASAH1 FTL PTPRZ1 DAG1 ALDOA CFH C6 KRT14 SEMA7A HEXB SPP1 PLTP FBLN1 CPAMD8 SPARC CHGA COL2A1 ITIH4 RS1 GPLD1 ATRN BCAN C1QTNF3 C1QB CD14 PRDX2 TIMP1 SERPINA7 ATP6AP1 TNR SEMA4B FAM3C IDS APOD APCS CFI APOE PLBD2 NTM CNDP1 HPX SERPINF2 C1R AMBP CLEC3B CALR C1S SERPINA4 NCAN C1QC RNASE1 TGFBI CTSB C2 VCAN APOA4 ECM1 F12 CFD KRT2 C8A LBP C4B PRELP SEZ6 PSAP CDH2 CTSL LUM SERPINI1 B2M LRP2 CP C4A NELL2 VASN GGH IGFBP7 NAGA ABI3BP DKK3 SPOCK1 CRTAC1 WFIKKN2 FETUB KRT1 FN1 CADM2 SIAE C8B MYOC IGFALS AGA CREG1 LAMP2 APLP2 VTN APP ENPP2 FCGBP KRT10 BTD C3 COL9A2 CFB LMAN2 PI16 RTBDN CADM1 TTR ITIH1 CRP APOH NPC2 SERPINE3 DPP7 OMG NCAM1 FSTL1 PKM ATP6AP2 KLKB1 ITIH2 CLN5 ITIH3 CST3 GAPDH GNS PLXNB2 CFHR1 PAPPA2 MMP2 PTPRS MAN1A1 PEBP1 SOD3 HEXA SERPINA5 GRIA4 KRT5 PAM F10 CPN2 CPQ CPB2 TPP1 B4GAT1 F9 NRXN3 AGT SERPINF1 PGLYRP2 WIF1

Column: Table_3.xlsx-PDRvsERM-Unnamed_3
Caption: differed between PDR and ERM or between PDR and dry AMD groups, respectively ( **Supplementary Table 3**)  Click here for additional data file
Genes (118): CTSZ C8B MYOC DPP7 DKK3 CLEC3B FETUB OPTC PTPRZ1 CRTAC1 CTSL ASAH1 BCAN LBP BTD SPARCL1 FSTL5 WIF1 C2 F2 PTGDS SERPINF2 CLU SOD3 NTM SPON1 F9 TPI1 PLBD2 NRCAM HTRA1 PLD3 LRP2 NEO1 APP PRELP HEXA APCS SERPINF1 SERPINA6 NCAM1 IGFBP7 RBP3 FRZB EFEMP1 CTSD KRT2 CREG1 PEBP4 FAM3C GGH CDH2 TIMP1 CUTA PKM CLSTN1 GNS PAM APOA4 COL2A1 CPVL CFH NRXN3 SPOCK1 OAF HABP2 RARRES2 FBLN1 CPQ C5 RS1 SERPIND1 QPCT NEU1 WFIKKN2 AGA QSOX1 APLP2 APLP1 IDS CHGA CNTN1 ABI3BP PTPRS LGALS3BP C1S TPP1 SERPINE3 SIAE CPE SERPINA7 CFD ATP6AP1 GRIA4 SPP1 ATP6AP2 NPC2 B4GAT1 PSAP SERPINI1 HEXB PEBP1 SEMA7A C1QTNF3 NAGA NCAN B2M COL18A1 CFB SEMA4B ENPP2 IL6ST NELL2 MMP2 CADM1 CST3 TIMP2 TNR

Column: Table_3.xlsx-Compar_otherstudies_PDR-Unnamed_1
Caption: differed between PDR and ERM or between PDR and dry AMD groups, respectively ( **Supplementary Table 3**)  Click here for additional data file
Genes (94): IL6ST FRZB F9 GGH APLP1 HEXA RBP3 SPARCL1 GRIA4 CHGA NEO1 AGA B3GNT6 F2 TPP1 LBP CST3 CDH2 SERPINI1 SERPINF1 MYOC PLD3 FSTL5 GNS ATP6AP2 SPOCK1 SOD3 CLEC3B CADM1 NEU1 HEXB RARRES2 KRT2 SERPINE3 NRCAM CPVL SIAE BTD HTRA1 OAF QSOX1 LRP2 QPCT NRXN3 HABP2 PLBD2 CPE PRELP COL18A1 NTM PSAP SERPIND1 SEMA7A NCAN PTPRS CREG1 CTSZ NCAM1 ABI3BP IGFBP7 APCS WFIKKN2 SPP1 C8B FAM3C NPC2 SPON1 RS1 TNR TIMP1 APOA4 NELL2 PEBP1 PTGDS TPI1 IDS C1S CNTN1 SEMA4B OPTC PKM TIMP2 SERPINA7 FETUB PAM C2 ATP6AP1 CUTA PTPRZ1 WIF1 NAGA COL2A1 PEBP4 CTSL

Column: Table_3.xlsx-PDRvsAMD-Unnamed_3
Caption: differed between PDR and ERM or between PDR and dry AMD groups, respectively ( **Supplementary Table 3**)  Click here for additional data file
Genes (95): CFH ABI3BP CFI CPVL HEXB CLN5 CDH2 NEU1 WIF1 C5 CST3 OMG C2 CPE NTM EFEMP1 FAM3C NRCAM SERPINI1 LAMP2 WFIKKN2 ATP6AP1 TIMP2 B2M TNR B4GAT1 ATP6AP2 GRIA4 QPCT C1S ASAH1 MAN1A1 AGA CHGA RS1 SERPINE3 SPP1 IL6ST C6 PEBP1 SIAE FSTL4 FSTL5 MMP2 F12 CRTAC1 APLP1 CTSZ CUTA SPOCK1 VCAN PLD3 APP PLBD2 APCS ENPP2 SERPIND1 CTSD APLP2 DPP7 PKM CPN1 SERPINF1 HEXA CLU PEBP4 OAF NRXN3 CNTN1 RARRES2 IDS CLSTN1 NEO1 SPARCL1 SPON1 GNS RTBDN KLKB1 MYZAP BCAN QSOX1 SEMA7A GC TPP1 LGALS3BP DKK3 NCAN SOD3 OPTC LRP2 PAM NPC2 PRELP NCAM1 C1QTNF3

Column: Table_3.xlsx-Compar_otherstudies_AMD-Unnamed_1
Caption: differed between PDR and ERM or between PDR and dry AMD groups, respectively ( **Supplementary Table 3**)  Click here for additional data file
Genes (86): CFI PAM CUTA CST3 APP SPOCK1 IDS SERPINE3 CNTN1 CRTAC1 EFEMP1 RS1 TPP1 ASAH1 NRXN3 PKM C1S B4GAT1 NEO1 NCAN MAN1A1 PLD3 RARRES2 SPP1 CTSZ LGALS3BP PRELP OMG QPCT F12 ATP6AP2 NCAM1 PLBD2 KLKB1 CDH2 MMP2 CPN1 C6 GRIA4 ENPP2 C2 APCS BCAN RTBDN CHGA LAMP2 AGA TNR SPARCL1 WFIKKN2 NTM GC IL6ST CTSD GNS MYZAP QSOX1 LRP2 PEBP4 SERPIND1 SOD3 FSTL5 SIAE CPE CLSTN1 DKK3 OAF DPP7 CFH CLN5 APLP2 VCAN C5 TIMP2 FAM3C WIF1 ATP6AP1 SEMA7A SERPINI1 HEXB NRCAM C1QTNF3 APLP1 HEXA ABI3BP FSTL4
